Gene lists read by software from the paper's tables and supplementary files (Rummagene). Names were converted to human gene symbols, whatever the organism studied; row order is not kept.

Genes (485): A1BG, ABCC3, ABRAXAS1, ABRAXAS2, ADAMTS9, AFDN, AGR2, ALDOA, ALKAL2, AMIGO2, ANO6, ANTKMT, ANXA1, AOPEP, APLP2, APOC1, APOE, AQP5, ARHGAP18, ARHGAP36, ARHGDIB, ARMCX3, ARMCX6, ATP11A, ATP5F1A, ATP5F1B, ATP5F1C, ATP5F1D, ATP5F1E, ATP5IF1, ATP5MC1, ATP5MC2, ATP5MC3, ATP5ME, ATP5MF, ATP5MG, ATP5MJ, ATP5MK, ATP5PB, ATP5PD, ATP5PF, ATP5PO, B2M, BABAM2, BASP1, BHLHE41, BID, BMERB1, BUD23, C19orf33, C3, CADM1, CAMK2N1, CAV1, CAV2, CAVIN1, CAVIN2, CCDC148, CCDC32, CCN2, CCND1, CCND2, CD109, CD44, CD47, CD55, CDC42EP5, CDH2, CDH3, CDH6, CELF4, CERT1, CFAP298, CFI, CHN2, CHPT1, CHST2, CIAO2A, CIAO2B, CIBAR1, CITED1, CLDN1, CLDN16, CLIP4, CLU, COA8, COL8A2, COPS9, CPLANE1, CRACR2B, CSKMT, CST6, CTSC, CTSH, CTSS, CTXN1, CXCL14, CYBC1, CYP1B1, CYP4B1, CYSLTR2, CZIB, DAPK2, DAPL1, DCSTAMP, DDX3Y, DENND10, DHRS3, DIPK1B, DIRAS3, DMAC1, DMAC2L, DMD, DNAAF4, DNASE1L2, DOCK9, DOP1A, DPP4, DSP, DTX4, DUSP6, ECE1, ECPAS, ECRG4, EEF1AKMT1, EEF1AKMT2, EFHD2, ELOA, ELOB, ELOC, EMP2, ENDOD1, ENTPD1, EPS8, ERAP2, ERBIN, ERG28, ESR1, ETFRF1, ETNK2, ETV4, EVA1A, FAM111A, FAM174C, FAM20A, FAM3C, FAM43A, FDX2, FKBP2, FN1, FRMD3, FXYD5, FYN, GABRB2, GALE, GALNT7, GDF15, GET1, GET3, GGCT, GJA4, GLDN, GOLT1A, GON7, GPX1, GRAMD2B, GSN, H2AC25, HEXD, HIKESHI, HMGA2, HNRNPU, HPCAL4, HPF1, HTT, ICAM5, IER3IP1, IGF2BP2, IGFBP5, IGFBP6, IGSF1, IKZF2, IKZF3, ILRUN, INMT, INTS11, IQGAP1, ISCA2, ITM2C, ITPRID2, JCAD, JPT1, KCNJ2, KDELR3, KHDC4, KIAA0408, KIAA1217, KLK10, KLK11, KLK7, KRT19, KYAT3, LAMB3, LCN12, LCN6, LEMD1, LENG8, LGALS1, LGALS3, LIPH, LMO3, LONRF2, LPAR5, LRMDA, LRP4, LRRK2, LY6E, MACO1, MACROD2, MALL, MAOA, MAP3K1, MARF1, MCRIP1, MCRIP2, MCUB, MDK, MEAF6, MED13, MESD, MET, METTL26, MGST1, MICOS10, MICOS13, MIGA1, MINDY2, MMP24OS, MPZL2, MRC2, MRE11, MRM2, MRNIP, MRPL58, MRTFB, MSN, MT-ND4L, MTLN, MTRES1, MTREX, MTUS1, MUC21, MXRA8, MYH10, MYL4, NAXE, NBDY, NCBP2AS2, NDUFAF8, NECTIN2, NECTIN3, NELL2, NFATC3, NFE2L3, NHSL2, NIBAN2, NICOL1, NIPAL3, NIPSNAP2, NKAPD1, NMB, NOD1, NOP53, NOVA1, NPC2, NPDC1, NPW, NRCAM, NRIP1, NRP2, NSD2, NSD3, NUP42, ODR4, OGA, ORMDL1, PALM, PALM3, PAM, PARP14, PARP4, PATJ, PAXX, PCNX2, PCNX4, PCSK1N, PCSK2, PDE5A, PDLIM1, PDLIM4, PDZK1IP1, PERP, PHLDA2, PIWIL1, PKP4, PLAAT3, PLAG1, PLCG2, PLPBP, PLS3, PLXNB2, PLXNC1, PON2, PORCN, PROS1, PRR15, PRR4, PRSS23, PRXL2A, PSD3, PTGDS, PTP4A1, PTPA, PTPRE, QPCT, RAB27A, RAB34, RAB5IF, RAC2, RACK1, RAMAC, RAMP1, RAPGEF5, RASGRF1, RBFOX1, RBIS, RCC1L, RCN2, RDH5, REEP3, RESF1, RETREG2, RETREG3, REX1BD, RHEX, RMP64, RO60, RPL39, RPS28, RPS4Y1, RRAS, RTF2, RTL8A, RTL8C, RTRAF, RXRG, RXYLT1, RYR1, S100A1, S100A10, S100A11, S100A4, S100A6, SAMD4A, SCEL, SCG5, SCN1B, SDC3, SDC4, SEL1L3, SELENOF, SELENOH, SELENOK, SELENOM, SELENON, SELENOP, SELENOS, SELENOT, SELENOW, SEPTIN10, SEPTIN11, SEPTIN7, SEPTIN8, SEPTIN9, SERPINA1, SERPINE2, SFTPB, SHFL, SHLD2, SHROOM4, SINHCAF, SLC17A5, SLC22A31, SLC27A6, SLC34A2, SLC35F3, SLC49A4, SLC66A2, SLC66A3, SLC7A2, SLPI, SMIM1, SMIM14, SMIM26, SMIM29, SMIM30, SNX22, SPART, SPATA32, SPOCK1, SPOCK2, SPRY1, SQOR, SSR3, SSX1, ST3GAL5, STING1, STMP1, STRADB, STXBP6, SYT12, SYTL1, SYTL5, TACSTD2, TASOR, TASOR2, TCEAL9, TCTN3, TENM1, TENT2, TESC, TGFA, TGFB1, TGFBR1, TGFBR3L, THAP12, TIAM1, TIMP1, TLCD4, TLE5, TM4SF1, TMC6, TMEM163, TMEM243, TMEM87A, TMEM98, TMPRSS4, TMSB10, TMSB4X, TMT1B, TNFRSF12A, TNIK, TOMM70, TPD52L1, TRAK2, TRIM22, TRIR, TRPC5, TSC22D1, TUSC3, TUT4, TUT7, TZMP1, UACA, UBE2QL1, UCP2, UFD1, USP18, UTP11, VAMP5, VIRMA, VPS35L, VSIR, WASHC3, WASHC4, ZC3H11A, ZCCHC12, ZMAT3, ZNF430, ZNF431, ZNF486, ZNF714, ZNRD2, ZNRF3, ZZZ3
Column: 12672_2025_2079_MOESM9_ESM.csv--gene_symbol

Genes (412): ABCF2, ACSL4, ADGRE5, ADM, AFDN, AFMID, AHNAK2, AKR1B1, ALDH1A3, ALDOA, ALOX15B, ALOX5, ANKFY1, ANTKMT, ANXA1, ANXA2, AOPEP, APOBEC3A, ARHGDIB, ARID5B, ARPC1B, ARPC3, ATP5F1A, ATP5F1B, ATP5F1C, ATP5F1D, ATP5F1E, ATP5IF1, ATP5MC1, ATP5MC2, ATP5MC3, ATP5ME, ATP5MF, ATP5MG, ATP5MK, ATP5PB, ATP5PD, ATP5PF, ATP5PO, AVPI1, B2M, B3GNT3, BABAM2, BCAT1, BCL10, BCL9L, BID, BIRC3, BMP4, BST2, BUD23, C19orf33, C1orf115, C3, CAMK2N1, CASP4, CAVIN1, CCL28, CCL3, CCL4, CCL4L2, CCL5, CCN1, CCND1, CCND3, CD2, CD55, CD69, CD70, CD74, CDC42EP3, CDC42EP5, CDC42SE1, CDH3, CDH6, CDKN2A, CDKN2C, CDYL, CEACAM6, CERT1, CFAP298, CFH, CHI3L1, CIAO2A, CIAO2B, CLCN7, CLDN1, CLDN10, CLDN16, CLDN4, CLDN7, CLEC2B, CLTA, COL1A1, COPS9, CORO1A, COTL1, CPLANE1, CRABP2, CREB5, CRLF1, CRTAP, CST6, CST7, CSTB, CTHRC1, CTNNB1, CTSC, CTSD, CTSH, CTSS, CXCL14, CXCL17, CXCL2, CXCL8, CYBC1, DCK, DCSTAMP, DDX3Y, DENND10, DENND1B, DESI1, DMAC1, DOCK11, DPP4, DSC2, DSP, DUSP2, DUSP6, ECM1, EHF, EIF1AY, ELK3, ELOA, ELOB, ELOC, EPSTI1, ERAP2, ERBIN, EVL, EXOC6B, EXOSC10, F3, FAM114A1, FAM174C, FN1, FOXN2, FTH1, FXYD3, FXYD5, GABRB2, GALE, GDF15, GET3, GFER, GIPC1, GPX1, GRAMD2B, GSR, H1-3, H2AC25, HIKESHI, HIP1, HLA-A, HLA-B, HLA-C, HLA-DPA1, HLA-DPB1, HLA-DQA1, HLA-DQA2, HLA-DQB1, HLA-DRA, HLA-DRB1, HLA-DRB5, HLA-E, HMGA2, HNRNPH1, HSPA6, ICAM3, IFI16, IFI27, IFI6, IFIT1, IFIT3, IGFBP3, IGFBP6, IGFN1, IGSF1, IL18, IL32, INSR, ISG15, ITGA2, ITGB1, ITGB4, ITPR3, JPT1, KCNJ2, KCNN4, KHDC4, KRT15, KRT19, KRT7, LAD1, LAG3, LAMB3, LCN2, LCP1, LDHA, LEMD1, LGALS1, LGALS3, LIPH, LMNA, LONP1, LRATD1, LRATD2, LRMDA, LRRK2, LY6E, MACC1, MAL, MCRIP1, MCRIP2, MCUB, MDK, MESD, MET, METTL26, METTL27, MGLL, MICOS10, MICOS13, MIF4GD, MIIP, MMP24OS, MPZL2, MRC2, MRM2, MT-ND4L, MTLN, MUC1, MUC21, MX2, MXRA5, MYO1C, MYO1G, NAPSA, NAXE, NBDY, NCBP2AS2, NCOR2, NDUFAF8, NECTIN4, NET1, NFATC2IP, NFE2L3, NIBAN1, NIBAN2, NICOL1, NIPSNAP2, NKG7, NMU, NOL3, NOP53, NR2F1, NRP2, NSD3, NXN, OAS1, OCIAD2, ODR4, OGA, PARP14, PATJ, PCSK1N, PDE4B, PDE5A, PDLIM1, PDLIM4, PDP1, PDZK1IP1, PEA15, PERP, PHLDA3, PI4K2A, PIGR, PIM3, PKM, PLAAT3, PLAAT4, PLAU, PLAUR, PLCG2, PMAIP1, PPP1CB, PPP6R1, PROS1, PRSS23, PRXL2A, PSMB8, PSMB9, PTGS2, PTP4A1, PTPRC, PTPRE, QPCT, RAB11FIP4, RAB27B, RAB5IF, RAB8B, RAC2, RACK1, RAMAC, RBIS, RESF1, REX1BD, RGS1, RO60, RPS4Y1, RTF2, RTL8A, RTL8C, RTRAF, S100A1, S100A10, S100A11, S100A4, S100A6, S100A9, SAA1, SAA2, SCEL, SDC4, SEC24C, SELENOF, SELENOH, SELENOK, SELENOM, SELENOS, SELENOT, SELENOW, SEPTIN11, SEPTIN7, SEPTIN9, SERPINA1, SEZ6L2, SFN, SFTPB, SH3BGRL3, SHFL, SIAH2, SINHCAF, SLA, SLC20A1, SLC22A31, SLC34A2, SLC7A2, SLFN5, SLPI, SMARCA4, SMG7, SMIM26, SNCG, SP140L, SPOCK2, SQOR, SRGN, STAT1, STEAP4, STING1, STK17B, STN1, SUN2, SYTL1, TACSTD2, TAGLN2, TAP1, TASOR, TCIM, TENT5A, TGM2, TIMM29, TIMP1, TLE5, TM4SF1, TMC6, TMEM176A, TMEM176B, TMPRSS4, TMSB10, TMSB4X, TNC, TNFAIP2, TNFSF10, TNFSF9, TOMM70, TREM1, TRIM22, TRIR, TSR1, TUBA1A, TUT4, TYROBP, UBE2Q1, UFD1, WARS1, WASHC4, XAF1, ZC3H11A, ZFP36L1, ZNRD2
Column: 12672_2025_2079_MOESM10_ESM.csv--gene_symbol

Paper: PMC11923347
